Paper: PMC3354739
Gene lists read by software from the paper's tables and supplementary files (Rummagene). Names were converted to human gene symbols, whatever the organism studied; row order is not kept.

Column: v1.xml-Table_2-Unnamed_5
Genes (11): ACOX1 COG5 GRB10 ISCU JAK1 KCNN3 KCTD8 NOS1AP PAX5 PRLHR TLR4

Column: v1.xml-Table_3-Annotation
Genes (12): ACOX1 COG5 GDF5 GRB10 ISCU JAK1 KCNN3 KCTD8 NOS1AP PAX5 PRLHR TLR4
